Source: Rummagene, which extracts columns of genes from supplementary tables. Genes are given as human symbols even where the study used another organism, and not in the table's order.

Genes (282): ABI1 ACBD5 ACSBG2 ADAM10 ADAMTSL1 ADAMTSL3 ADIPOR2 AEBP2 AGBL4 AGO3 AGTPBP1 ALDH3A2 ALDH7A1 ANAPC5 ANTXR2 ARHGAP12 ARHGAP42 ARL15 ARMH4 ATF2 ATF7IP2 ATP8A2 ATRNL1 AXDND1 BANK1 BBS9 BCR BICC1 BTNL9 CACNA1C CCDC178 CCDC61 CCNY CDK13 CDKAL1 CEND1 CENPE CENPV CFAP299 CFTR CHCHD3 CHD1L CHD7 CHRNA1 CLEC7A CNIH3 COBLL1 CRACR2A CRTAC1 CTXN3 CUL2 CUX2 CYB5R4 DCAF17 DCC DCHS2 DENND1B DGKI DHRS7 DLGAP1 DPP10 EIF3H EIF4B ELAVL4 ELL EMP2 ERGIC2 ERICH6B ETV5 FAM107B FAM216B FANCC FBLIM1 FBXL20 FBXW7 FBXW8 FGD5 FHOD3 FIG4 FSTL4 GBX1 GEMIN5 GLIPR1 GPR31 GPX7 GRHL2 GRIA1 GRXCR1 GSK3B HECW1 HECW2 HIC2 HIPK3 HNMT HPSE2 IARS1 IDE IFIH1 IFIT2 IL15RA IQCM KALRN KASH5 KCNC2 KCNJ12 KCNN3 KIAA0586 KIAA1328 KIF20B KLF12 KRTAP7-1 LAMA2 LAMC1 LARP1B LCORL LGR6 LGSN LIX1 LMO7 LNPK LRIG1 LRP1B LRRC55 LRRIQ3 LRRTM4 MACF1 MAN1C1 MAP2K5 MAP3K13 MAP4K3 MDGA2 METTL15 MGAT1 MGAT5B MICU2 MPP7 MSRB3 MTAP MTMR7 MYO1D MYO7A NAALAD2 NAB1 NAF1 NFYC NMNAT2 NOVA1 NPAS3 NPHP3 NT5E NTRK2 NUDT2 NUP214 OBSCN OLA1 OPCML OSBPL2 PALM2AKAP2 PARD3 PARP11 PARPBP PAX5 PAXBP1 PGC PHC3 PHF24 PIK3AP1 PIK3C2G PIK3CG PKD1 PKD1L3 PLAAT1 PLBD2 PLCB1 PLCE1 PLXNA4 POU6F2 PPP1R12B PPP1R9A PPP2R5A PPP4R3B PRDM16 PSD3 PSMA6 PTCD3 PTPN20 PTPRB PTPRK PYGB QKI QTMAN RAI1 RALGPS2 RARG RBFOX1 RECK REEP5 RFX7 RIMS2 RIMS3 RMDN2 RNF150 RNF213 RNF6 RP1 RPAP3 RSRC1 SARNP SCD SCFD2 SCN7A SECISBP2 SESN3 SHB SLC22A15 SLC24A4 SLC25A13 SLC27A6 SLTM SMAD2 SMAP2 SNX29 SPOCK1 ST6GAL1 ST8SIA4 STAG1 STAU2 SUCO SYNDIG1L SYNE1 SYNE3 TAS2R39 TBC1D9 TCEA1 TCF7L2 TCTN3 TEX15 THOC1 TIAM1 TIFAB TIMELESS TINAG TMEM233 TMEM43 TOP1 TOR1AIP1 TOX3 TRA2B TRHDE TRPM3 TSNARE1 TSPAN5 TTC28 TTYH2 TULP3 TYRP1 UBE2G2 UBE3C UGGT2 UGT2A1 UNC93A UTP20 VAPB VPS13B VPS41 WDR41 WDR47 WDR54 WDR88 WIF1 WNT8B WRN WWP1 ZCCHC7 ZDHHC14 ZFAND3 ZFYVE26 ZNF16 ZNF227 ZNF362 ZNF385B ZNF597
Column: Table_3.XLSX-Sheet1-Unnamed_4
Caption: XP-CLR scores ranged from 3.07 to 40.58. We identified 442 genes in these windows (**Supplementary Table 3**)  Click here for additional data file

Genes (200): ABCB11 ACKR5 ACSBG2 ADAMTSL3 ADH4 AGBL1 ALDH3A2 ALDH7A1 ALMS1 ALPK2 AMPD1 ANKS1B ANTXR2 ARHGAP15 ATF7IP2 ATG13 ATP8A2 ATRNL1 AXDND1 BICC1 CACNA1C CACNB3 CASP8AP2 CCBE1 CCDC3 CDK5RAP1 CECR2 CFTR CHD1 CHD1L COG3 COG6 COQ10B CRIPT CSAD CSMD1 CYLD DAPL1 DCC DCTN4 DGKB DHODH DOCK4 DPP10 DSE DYNC2LI1 DYSF EHMT1 EIF4B ELP2 EMP2 ERBB3 ERG ERGIC2 FAM117A FAP FBN1 FBXL12 FBXL17 FBXL20 FHOD3 FOXP2 GABBR2 GABRB1 GALNT10 GALNT13 GAN GAS2 GLIS1 GNS GPR155 GRIP1 GRXCR1 GSK3B HDAC4 HEATR5B HECW1 IFIH1 IFRD1 INTU KDM4C KLHL12 KLHL29 KLHL3 LAMC1 LCORL LHFPL6 LNPK LRIG3 LRRTM4 LTN1 MARK1 MBP MCMBP ME3 MEI1 MEIS2 METTL4 MIEF2 MITF MRPS35 MSRB3 MTOR MYL6B NABP2 NCAPG NHLRC3 NIF3L1 NOVA2 NPAS3 NPHP3 OLA1 ORC2 PAM PDE6A PDLIM5 PDSS2 PGC PGS1 PKD1L3 PLA2G10 PLCE1 PLEKHA5 POLN POU6F2 PPP1R9A PPP2CB PRDM16 PRIM2 PSD3 PTCD3 PTK2 PTPRB PTPRT RAP1B RAP2A RBFOX1 RGSL1 RNF111 RNF121 RNF41 RNH1 RNPC3 RPRD2 SCFD2 SEC31A SERINC3 SF3B1 SIKE1 SIPA1L3 SLC16A7 SLC22A14 SLC25A31 SLC27A4 SLC27A6 SLC39A14 SLC4A5 SLTM SMARCC2 SNX13 SPTBN1 SREBF1 SREBF2 SRGAP1 STAG1 SYNE1 TBC1D16 TBC1D22A TBK1 TCTN3 TECRL THEM4 TMEM232 TMEM237 TOM1L2 TOR1AIP2 TRHDE TRPC7 TSHB TULP3 UBE3C UGT2A1 UNC93A UTRN WDPCP WDR27 WDR72 WIF1 XPOT ZC3H3 ZDHHC14 ZFAND4 ZFP30 ZMYND11 ZNF16 ZNF382 ZNF385D ZNF516 ZNF609 ZNF790
Column: Table_2.XLSX-Sheet1-Unnamed_4
Caption: highest and lowest −ZHp values being 3.767 and −2.019, respectively. We identified 411 genes (**Supplementary Table 2**)  Click here for additional data file

Genes (181): A4GNT ACOXL ACTR3B AGGF1 ALDH3A2 ALMS1 ANKRD31 AP3B1 APBA2 AQP4 ARID2 ARMH4 ARSB ATG10 ATP10A AXIN1 CABLES1 CALD1 CAMTA1 CCNI CCSER1 CDK15 CDK5RAP1 CDKAL1 CDKN2AIP CERT1 CFAP36 CMYA5 CNOT4 CNOT8 COL11A1 COL13A1 COL2A1 CRH CSMD2 CSNK1G3 CTBP1 CTBS CTNND2 CXCL12 DGCR2 DIP2C DMGDH DNAH3 DNAH5 DNAJC10 DPH6 EDIL3 EFCAB5 EFCAB8 EHHADH ENO1 ENTREP2 ERGIC2 ETV5 EVA1C EYA1 FAM193B FANCD2 FAR2 FARS2 FSIP2 GABRA5 GABRG3 GAK GALNTL5 GEMIN5 GRAP GRIA1 GRIN2A HECTD2 HEMK1 ICOS IGF1 IL12RB2 INPP5B IQCB1 IQGAP2 ITGAV ITSN2 KCNJ12 KCNN2 KIF1B KLHDC10 KMT2C LCORL LDAH LIX1 LMBR1 LRRTM3 LYSET MANEAL MAP3K13 MAPRE1 MCEE MTPN MYBPC1 MYH7B NATD1 NCAPG NCKAP5L NDN NEUROD4 NR3C2 NRG2 OCA2 OLFM3 OTUB1 OTUD7A PCDHB1 PCGF3 PDE1A PDE6B PDE8B PHACTR4 PIAS1 POLN PPME1 PPP4R3B PRDM16 PRKAG2 PRKCI PSD2 PXK RABL3 RAI1 RASGRF2 RERE RNF212 S100Z SASH1 SELENOS SEMA5A SLC13A1 SLC47A1 SLC7A14 SLC9A8 SLCO5A1 SLIT2 SMAD2 SNAI1 SNAP91 SPATA1 SPECC1L SPOCK1 SPRTN SPSB1 SSBP2 SSR1 ST6GAL1 STXBP5L SV2C SYN2 TAGLN2 TAMM41 TAOK1 TFCP2 TM9SF4 TMEM117 TMEM167A TMTC1 TNS1 TOM1L2 TPX2 TRA2B TUBA1B UBAP2 UBE2D2 UBE2V1 UCP3 UQCC1 WDR41 WDR70 WNT10B ZBTB4 ZNF135 ZNF282 ZNF398 ZNF608 ZNF74 ZNF862
Column: Table_1.XLSX-Sheet1-Unnamed_4
Caption: well as some previously well-studied body size genes such as IGF1, SMAD2 and LCORL (**Supplementary Table 1**)  Click here for additional data file

Paper: PMC8317602
